Paper: PMC11723785
Gene lists read by software from the paper's tables and supplementary files (Rummagene). Names were converted to human gene symbols, whatever the organism studied; row order is not kept.

Column: PHY2-13-e70164.nxml-TABLE_1-Unnamed_0
Genes (11): TRPA1 TRPC5 TRPM2 TRPM3 TRPM4 TRPM5 TRPM8 TRPV1 TRPV2 TRPV3 TRPV4
